Paper: PMC11027343
Source: Rummagene, which extracts columns of genes from supplementary tables. Genes are given as human symbols even where the study used another organism, and not in the table's order.

Column: 12920_2024_1854_MOESM2_ESM.docx-0-Gene_Symbol
Genes (10): AHCY, KDELR2, MRPL17, NME2, OSTC, PDIA6, PHB1, PSMB5, RPN2, STOML2
